Paper: PMC7506832
Gene lists read by software from the paper's tables and supplementary files (Rummagene). Names were converted to human gene symbols, whatever the organism studied; row order is not kept.

Column: db191057.nxml--Protein_symbol
Caption: MS identification. All 14 proteins had one predominant peptide identified by Mascot database searches (**Table 1**)  MS-identified mitochondrial proteins with differential glycosylation in Veh- and STZ-treated Con and mG4H miceACADLATP5A1ATP5HATP5OGATD3ADLATETFBHADHBMDH2OGDHPRDX3SUCLA2UQCRC1UQCRFS1
Genes (14): ACADL, ATP5F1A, ATP5PD, ATP5PO, DLAT, ETFB, GATD3, HADHB, MDH2, OGDH, PRDX3, SUCLA2, UQCRC1, UQCRFS1
